Source: Rummagene, which extracts columns of genes from supplementary tables. Genes are given as human symbols even where the study used another organism, and not in the table's order.

Genes (15): TEAD4 IRF9 FAS TCEAL1 MRE11 BAX ISG15 TIGAR IFITM3 MX1 STAT1 IRF7 JAK2 OASL DBP
Column: ppat.1013622.s016.docx-0-Target

Genes (20): TNFRSF10D APAF1 XPC BBC3 CDKN1A FAS POLH ZMAT3 BTG2 CCNG1 DRAM1 TNFRSF10B SESN1 BAX DDB2 MDM2 PRKAB1 TIGAR E2F7 RRM2B
Column: ppat.1013622.s017.xlsb-Fig_1D-RAW_row-Z_values_for_p53-target_heatmap_in_Figure_1D

Paper: PMC12591392
